Paper: PMC7076906
Source: Rummagene, which extracts columns of genes from supplementary tables. Genes are given as human symbols even where the study used another organism, and not in the table's order.

Column: NIHMS1548339-supplement-Sup_Tab1.xlsx-Sheet1-Unnamed_0
Caption: (ABI, 4367659) with the 7500 Fast Real-time PCR system (ABI). Primers were listed in **Supplementary Table 1**
Genes (7): G6PD, PFKP, PGD, RPE, RPIA, SCD, SLC2A1
